Paper: PMC12381303
Source: Rummagene, which extracts columns of genes from supplementary tables. Genes are given as human symbols even where the study used another organism, and not in the table's order.

Column: 42003_2025_8663_MOESM3_ESM.xlsx-SupplementaryData2-cluster; 42003_2025_8663_MOESM3_ESM.xlsx-SupplementaryData15-source; 42003_2025_8663_MOESM3_ESM.xlsx-SupplementaryData15-target
Genes (7): BTN1A1, CCL16, CCL28, CYCS, KAT2B, LTA, TBXT

Column: 42003_2025_8663_MOESM3_ESM.xlsx-SupplementaryData6-T2Dexo
Genes (75): ABCA1, ACTA2, ADGRD2, ALKAL2, ARHGEF4, BASP1, BLACAT1, CACNB4, CHAC1, CLXN, COL23A1, COL8A2, DKK1, DUSP9, EPHB1, EPHB2, FHOD3, FUT9, GLIPR1L2, GNB3, GOLGA6L9, GPNMB, HIC2, HSD17B14, IL20, JPH2, KIAA1755, LRP4, MAFB, MARCO, MMP14, MMP2, MPPED2, MTSS2, NALCN, NRG2, NTF3, OLFML2A, PANK4, PFKFB2, PGBD5, PKN3, PKP1, POU3F1, PPARGC1A, PPP1R14A, PSG4, PWP2, PXDC1, RAB3IL1, RBPMS2, REP15, RHCG, RND1, RPS10-NUDT3, RRAGD, RYR1, SCNN1G, SEC16B, SEMA3G, SFRP2, SHANK3, SLC17A7, SLC47A1, SLC5A1, SOX8, ST8SIA2, SULT1A3, TAS2R4, TGM5, TMEM108, TMEM178A, TMEM200C, TTC7B, UAP1L1

Column: 42003_2025_8663_MOESM3_ESM.xlsx-SupplementaryData6-NDexo
Genes (90): ABCC9, ACAP1, ALOX5AP, APBB1IP, ARHGAP15, BANK1, BCL11B, BIN2, C16orf54, CAMK4, CCL19, CCR7, CD2, CD247, CD27, CD28, CD37, CD3D, CD3E, CD3G, CD48, CD52, CD53, CD69, CD84, CORO1A, CST7, CXCR4, CYTIP, DOCK2, EVI2A, EVI2B, FYB1, GBP5, GIMAP1, GIMAP4, GIMAP5, GIMAP6, GIMAP7, GIMAP8, GMFG, GPR171, GPR174, GPR183, GZMA, GZMK, HCLS1, HLA-DQA1, HLA-DRA, HLA-DRB1, IFI44L, IKZF1, IKZF3, IL10RA, IL16, IL2RG, IL7R, ITGA4, ITGB2, ITK, KLRK1, LAPTM5, LAX1, LCK, LIMD2, LTB, LY9, MS4A1, NCF1, NCOR2, P2RY10, PDE3B, PLCXD3, PTPN7, PTPRC, PYHIN1, RHOH, RIPOR2, S100A8, S1PR4, SAMSN1, SELL, SLA, SLAMF1, SP140, SPN, SPOCK2, TIGIT, TRAF3IP3, TRAT1

Column: 42003_2025_8663_MOESM3_ESM.xlsx-SupplementaryData10-geneID
Genes (1124): AAK1, ABCD3, ABHD11, ABRACL, ACADVL, ACAT2, ACP1, ACSL3, ACTB, ACTG1, ACTN1, ACTR2, ADIRF, ADRM1, AGR2, AHCYL1, AHR, AK1, AK6, AKAP13, AKAP9, AKR1A1, ALCAM, ALDH3B2, ALDH9A1, ALKBH7, AMD1, ANAPC11, ANAPC16, ANKLE2, ANKRD12, ANP32A, ANP32B, ANXA11, ANXA2, ANXA3, ANXA5, AP2M1, AP2S1, APEH, APEX1, APLP2, APP, APPL1, APRT, AREG, ARF1, ARF3, ARF4, ARF6, ARGLU1, ARHGAP29, ARHGDIB, ARL2, ARL6IP1, ARL6IP4, ARL6IP5, ARLN, ARMCX3, ARPC1A, ARPC1B, ARPC2, ARPC3, ARPC5, ARPC5L, ARPP19, ASAH1, ASPH, ATF4, ATOX1, ATP1A1, ATP1B1, ATP1B3, ATP5F1A, ATP5F1D, ATP5F1E, ATP5IF1, ATP5MC1, ATP5MC2, ATP5MC3, ATP5ME, ATP5MF, ATP5MK, ATP5PB, ATP5PF, ATP5PO, ATP6V0B, ATP6V0C, ATP6V0E1, ATP6V1A, ATP6V1F, ATP6V1G1, ATRX, ATXN10, AZGP1, B2M, BAG1, BAG3, BBLN, BCL7C, BCLAF1, BEX3, BLOC1S1, BLVRB, BNIP3, BNIP3L, BRD2, BRI3, BSCL2, BTF3, BTG1, BTG3, BUD23, BZW1, C11orf58, C12orf57, C19orf53, C1QBP, CALM1, CALM2, CALM3, CALR, CAMK2N1, CAMTA1, CAP1, CAPRIN1, CAPS, CAPZB, CARD19, CARHSP1, CAST, CBR1, CBX3, CBX5, CCDC50, CCDC59, CCDC85B, CCND1, CCNI, CCNL1, CCPG1, CCT3, CCT4, CCT5, CCT6A, CD151, CD24, CD44, CD46, CD47, CD55, CD59, CD63, CD81, CD9, CD99, CDC37, CDC42BPB, CDC42SE1, CDC50A, CDK2AP1, CDKN1B, CDV3, CEBPB, CEBPD, CENPX, CFAP36, CFL1, CHCHD1, CHCHD10, CHCHD2, CHD2, CHID1, CHMP2A, CHMP2B, CHMP3, CHMP5, CIB1, CIRBP, CISD1, CISD2, CITED4, CLDN3, CLDN4, CLDN7, CLIC1, CLIP1, CLNS1A, CLTA, CLTB, CMPK1, CNBP, CNN3, CNPY2, COA3, COA4, COMMD4, COMMD6, COMT, COPB2, COPE, COPS6, COPZ1, COX14, COX17, COX4I1, COX5A, COX5B, COX6A1, COX6B1, COX6C, COX7A2, COX7B, COX7C, COX8A, COXFA4, CSDE1, CSE1L, CSNK1A1, CSNK2B, CSRP1, CST3, CSTB, CTNNA1, CTNNB1, CTSB, CTSD, CTTN, CUTA, CWC15, CYB5A, CYCS, CYP1B1, CYP51A1, CYSTM1, DAD1, DBI, DCTN3, DCXR, DDAH2, DDT, DDX17, DDX21, DDX24, DDX39B, DDX3X, DDX5, DEK, DFFA, DGCR6L, DGUOK, DHCR24, DHRS7, DLD, DNAJA1, DNAJB6, DNAJC1, DNAJC10, DNAJC19, DNAJC8, DNMT1, DNPH1, DPM3, DSP, DSTN, DUSP16, DUSP23, DUSP4, DYNC1I2, DYNC2I2, DYNLL1, ECH1, ECHS1, ECI1, EDF1, EEF1A1, EEF1B2, EEF1D, EEF2, EEIG1, EFCAB14, EID1, EIF1, EIF1AX, EIF1B, EIF2S2, EIF3A, EIF3D, EIF3E, EIF3F, EIF3G, EIF3H, EIF3I, EIF3J, EIF3K, EIF3L, EIF4A1, EIF4A2, EIF4A3, EIF4B, EIF4EBP1, EIF4G1, EIF5, EIF5A, EIF6, ELAPOR1, ELF3, ELOB, EMP2, ENAH, ENO1, ENSA, ENY2, EPCAM, EPHX1, ETFB, EVA1B, EZR, FAM120A, FAM133B, FAM162A, FAM177A1, FASN, FAU, FBXO9, FDFT1, FDPS, FHL2, FIS1, FKBP1A, FKBP4, FLOT1, FNBP1L, FOS, FOXP1, FTH1, FTL, FUS, FXR1, FXYD3, FXYD5, GABARAP, GALNT6, GALNT7, GAPDH, GCSH, GDI2, GFPT1, GFUS, GGCT, GHITM, GIPC1, GK5, GLO1, GLRX5, GLUL, GNAS, GNB1, GNG12, GNL3, GNPDA1, GNPNAT1, GOLGA4, GOLM1, GPAA1, GPS2, GPX4, GRHPR, GSPT1, GSTO1, GSTP1, GTF2A2, GTF2H5, GTF2I, GTF3A, GUK1, H1-10, H2AJ, H2AZ1, H2AZ2, H3-3A, H3-3B, H4C3, HADHB, HCFC1R1, HDDC2, HDGF, HDLBP, HEBP1, HEBP2, HERPUD1, HES1, HES4, HEXIM1, HIGD2A, HINT1, HLA-A, HLA-B, HLA-C, HLA-E, HMGB1, HMGB2, HMGCS1, HMGN1, HMGN2, HMGN3, HNRNPA1, HNRNPA2B1, HNRNPA3, HNRNPAB, HNRNPC, HNRNPD, HNRNPDL, HNRNPF, HNRNPH3, HNRNPK, HNRNPM, HNRNPR, HNRNPU, HP1BP3, HSBP1, HSD17B10, HSP90AA1, HSP90AB1, HSP90B1, HSPA1A, HSPA4, HSPA5, HSPA8, HSPA9, HSPB1, HSPD1, HSPE1, HSPH1, ID2, IDI1, IDS, IER2, IER3, IER3IP1, IER5, IGBP1, ILF2, ILF3, IMPDH2, IP6K2, IQGAP1, IRF2BP2, IRX3, ITGB1, ITM2B, JPT1, JTB, JUNB, JUND, JUP, KDELR1, KIAA0040, KIF5B, KLF6, KPNA2, KPNB1, KRT10, KRT15, KRT18, KRT19, KRT23, KRT7, KRT8, KRTCAP2, KTN1, LAMB2, LAMP2, LAMTOR2, LAMTOR4, LAPTM4A, LDHA, LEO1, LGALS1, LGALS3, LGALS3BP, LIMA1, LIMCH1, LITAF, LMAN1, LMNA, LMO4, LPGAT1, LRBA, LRPAP1, LRRFIP1, LSM3, LSM4, LSM5, LSM7, LXN, LY6E, MACF1, MACROH2A1, MAGED1, MAGED2, MAL2, MANF, MAP3K13, MARCKSL1, MCFD2, MCL1, MCTS1, MDH2, MDK, METAP2, METRN, METTL26, METTL5, MGAT4A, MGP, MGST1, MGST3, MICOS10, MICOS13, MIDN, MIF, MKNK2, MLEC, MLF2, MMADHC, MORF4L1, MORF4L2, MPC2, MPG, MPHOSPH8, MPLKIP, MRFAP1, MRPL17, MRPL20, MRPL33, MRPL41, MRPL47, MRPL57, MRPS16, MRPS18C, MRPS24, MRPS34, MRPS6, MSI2, MSMO1, MT-ATP6, MT-CO1, MT-CO2, MT-CO3, MT-CYB, MT-ND1, MT-ND2, MT-ND3, MT-ND4, MT-ND4L, MT-ND5, MT-ND6, MTCH1, MTDH, MTPN, MUC1, MYDGF, MYL12A, MYL12B, MYL6, MYO6, MYOF, MZT2A, MZT2B, N4BP2L2, NAA38, NACA, NAMPT, NAP1L1, NAP1L4, NARS1, NAXE, NCOA4, NDUFA1, NDUFA10, NDUFA11, NDUFA12, NDUFA13, NDUFA6, NDUFAB1, NDUFAF3, NDUFB10, NDUFB11, NDUFB2, NDUFB4, NDUFB5, NDUFB6, NDUFB7, NDUFB8, NDUFC1, NDUFC2, NDUFS3, NDUFS4, NDUFS5, NDUFS6, NDUFS8, NDUFV2, NEDD8, NENF, NEU1, NFE2L2, NFIA, NFIC, NHP2, NICOL1, NIFK, NIT2, NME2, NME3, NME4, NOL7, NOP10, NOP53, NOP56, NOSIP, NPC2, NPDC1, NPM1, NQO1, NQO2, NSA2, NSD1, NSRP1, NUB1, NUCB2, NUCKS1, NUCLEOLIN, NUFIP2, OAZ1, OCIAD2, OST4, OSTC, P4HB, PA2G4, PABPC1, PAFAH1B3, PAK2, PALLD, PANK3, PARK7, PATJ, PAWR, PBX1, PCBP2, PCNA, PCNP, PCYOX1, PDCD5, PDCD6, PDIA3, PDIA4, PDIA6, PDLIM4, PEBP1, PERP, PET100, PFDN2, PFDN5, PFN1, PGD, PGK1, PGLS, PGP, PGRMC1, PHB2, PHLDA2, PHPT1, PIK3R3, PIM3, PIN1, PKM, PLAAT3, PLIN3, PLK2, PLP2, PMM1, PNISR, PNN, PNRC1, PNRC2, POLE4, POLR2A, POLR2F, POLR2L, POMP, PPDPF, PPIA, PPIB, PPIG, PPM1G, PPP1CA, PPP1CB, PPP1R14B, PPP2R2A, PPP4C, PRDX1, PRDX2, PRDX3, PRDX4, PRDX5, PRDX6, PRELID1, PRKAR1A, PRMT2, PRNP, PROM2, PRP4K, PRPF40A, PRPF8, PRRC2C, PRXL2A, PSAP, PSMA3, PSMA4, PSMA7, PSMB1, PSMB2, PSMB3, PSMB4, PSMB5, PSMB6, PSMB7, PSMD12, PSMD3, PSMD8, PSME2, PSME4, PTGES3, PTGR1, PTMA, PTMS, PTP4A2, PTPRF, PTS, PUM1, QSOX1, RAB11FIP1, RAB13, RAB14, RAB25, RAB27B, RAB5C, RABAC1, RAC1, RACK1, RAD21, RAD23B, RAD50, RALA, RALY, RAN, RANBP1, RAP1B, RASD1, RBBP4, RBBP7, RBIS, RBM17, RBM25, RBM39, RBM8A, RBP7, RBPJ, RBPMS, RBX1, RCN2, REEP3, REEP5, RER1, REXO2, RFC1, RHEB, RHOA, RHOB, RHOC, RHOD, RHOV, RIOK3, RNASEH2C, RNASEK, RNF114, RNF181, RNF187, RNF213, RNF7, RNMT, RNPS1, RPA3, RPL10, RPL10A, RPL11, RPL12, RPL13, RPL13A, RPL14, RPL15, RPL17, RPL18, RPL18A, RPL19, RPL21, RPL22L1, RPL23, RPL23A, RPL26, RPL27, RPL27A, RPL28, RPL29, RPL3, RPL30, RPL32, RPL34, RPL35, RPL35A, RPL36, RPL36A, RPL36AL, RPL37, RPL37A, RPL38, RPL39, RPL4, RPL41, RPL6, RPL7A, RPL8, RPL9, RPLP0, RPLP1, RPLP2, RPS10, RPS11, RPS12, RPS13, RPS14, RPS15, RPS15A, RPS16, RPS17, RPS18, RPS19, RPS19BP1, RPS2, RPS20, RPS21, RPS23, RPS24, RPS25, RPS26, RPS27, RPS27A, RPS27L, RPS28, RPS29, RPS3, RPS3A, RPS4X, RPS5, RPS6, RPS7, RPS8, RPS9, RPSA, RRAGA, RRBP1, RSL24D1, RSRC2, RSRP1, RTF1, RTL8A, RTRAF, RWDD1, S100A10, S100A11, S100A13, S100A14, S100A16, S100A6, SAP18, SARNP, SAT1, SCCPDH, SCP2, SDC4, SDHC, SEC11A, SEC14L2, SEC61B, SEC61G, SELENOH, SELENOK, SELENOP, SELENOW, SEM1, SEPHS2, SEPTIN10, SEPTIN11, SERBP1, SERF2, SERINC2, SERP1, SERPINA3, SERPINB6, SET, SF3B5, SF3B6, SFN, SFPQ, SH3BGRL, SH3BGRL3, SH3GLB1, SHOC2, SHROOM3, SIVA1, SKP1, SLC25A3, SLC25A5, SLC25A6, SLC38A1, SLC39A6, SLC3A2, SLFN5, SLIRP, SMARCA5, SMARCE1, SMDT1, SMIM22, SMIM26, SNF8, SNRNP25, SNRNP70, SNRPB, SNRPB2, SNRPD1, SNRPE, SNRPG, SNRPN, SNU13, SNX3, SNX5, SNX6, SOD1, SOD2, SON, SOX4, SPAG7, SPAG9, SPCS1, SPCS2, SPINT1, SPINT2, SPTSSA, SQSTM1, SRD5A3, SRP14, SRP19, SRP9, SRRM1, SRRM2, SRSF10, SRSF3, SRSF4, SRSF5, SRSF7, SRSF9, SSB, SSR4, ST13, STAT3, STIP1, STRAP, STUB1, SUB1, SYF2, TACSTD2, TAF10, TAF1D, TAF7, TAF9, TAGLN2, TALDO1, TANK, TARDBP, TAX1BP1, TBCA, TBL1XR1, TCEA1, TCEAL4, TECR, TES, TFAP2A, TIMM17A, TIMM8B, TIMP1, TIPARP, TKT, TM4SF1, TMA7, TMBIM6, TMCO1, TMED3, TMEM106C, TMEM123, TMEM141, TMEM14B, TMEM160, TMEM167A, TMEM205, TMEM256, TMEM258, TMEM54, TMEM59, TMOD3, TMSB10, TMSB4X, TOB1, TOMM20, TOMM5, TOMM6, TOMM7, TPI1, TPM1, TPM3, TPM4, TPT1, TRAPPC1, TRAPPC5, TRIM28, TRIR, TRMT112, TRPS1, TSC22D1, TSPO, TSTD1, TTC3, TUBA1A, TUBA1B, TUBA1C, TUBB, TUBB4B, TUFM, TXN, TXNDC17, TXNIP, TXNL1, TXNL4A, TXNRD1, UBA52, UBA6, UBB, UBC, UBE2A, UBE2B, UBE2D2, UBE2H, UBE2K, UBE2L3, UBE2S, UBE2V1, UBE3A, UBL5, UBQLN1, UBXN4, UFC1, UGP2, UPF3A, UQCC2, UQCC3, UQCR10, UQCRB, UQCRC1, UQCRFS1, UQCRH, UQCRQ, USP16, UXT, VAMP8, VDAC1, VDAC2, VDAC3, VKORC1, VMP1, VPS13C, VPS36, VTI1B, WASF2, WBP11, WDR26, WDR45B, WDR83OS, WFDC2, WSB1, WTAP, XBP1, XRCC5, YBX1, YBX3, YES1, YPEL3, YTHDF2, YWHAB, YWHAE, YWHAH, YWHAQ, YWHAZ, ZBED11, ZC3H15, ZFAND6, ZFP36L1, ZFP36L2, ZKSCAN1, ZMAT2, ZMYND11, ZNF207, ZNF593, ZNF91, ZNHIT1

Column: 42003_2025_8663_MOESM3_ESM.xlsx-SupplementaryData11-geneID
Genes (1143): ABCA1, ABCF1, ABHD17A, ABRACL, ACAP1, ACAP2, ACP5, ACSL1, ACSL4, ACTB, ACTG1, ACTN4, ACTR2, ACTR3, ADA2, ADAM8, ADAMDEC1, ADIPOR1, AHNAK, AIF1, AIM2, AKNA, AKR1B1, ALOX5AP, AMPD3, ANKRD11, ANKRD12, ANKRD44, ANP32A, ANP32B, ANXA1, ANXA11, ANXA2, ANXA5, AP1S2, AP2M1, AP2S1, APBB1IP, APLP2, APOBEC3G, APOE, APRT, ARF6, ARGLU1, ARHGAP18, ARHGAP30, ARHGDIB, ARID1B, ARID5B, ARL4C, ARL6IP1, ARL6IP5, ARL8B, ARLN, ARPC1B, ARPC2, ARPC3, ARPC4, ARPC5, ARPC5L, ARRDC3, ASAH1, ASPH, ATF4, ATF5, ATF7IP, ATOX1, ATP13A3, ATP2B1, ATP5F1A, ATP5F1B, ATP5F1C, ATP5F1D, ATP5F1E, ATP5MC2, ATP5MC3, ATP5MF, ATP5MG, ATP5MJ, ATP5PB, ATP5PD, ATP5PF, ATP6AP1, ATP6AP2, ATP6V0A1, ATP6V0B, ATP6V0C, ATP6V1A, ATP6V1B2, ATP6V1F, ATP6V1H, ATRX, AURKAIP1, AZIN1, B2M, BACC1, BACH1, BANF1, BANK1, BASP1, BATF, BAX, BBLN, BCAP31, BCAS4, BCAT1, BCL11A, BCL11B, BCL2, BCLAF1, BHLHE40, BHLHE41, BID, BIRC3, BLOC1S1, BLVRB, BMP2K, BPTF, BRI3, BRK1, BST2, BTG1, BTG2, BUB3, BZW1, C18orf32, C1QA, C1QB, C1QC, C3AR1, C5AR1, C9orf78, CALCOCO2, CALM1, CALM3, CALR, CALU, CAMLG, CANX, CAP1, CAPG, CAPZA1, CAPZA2, CAPZB, CBX3, CCDC107, CCDC50, CCDC59, CCDC85B, CCDC88A, CCL2, CCL3, CCL3L1, CCL4, CCL5, CCND2, CCR1, CCR6, CCT2, CCT4, CCT5, CCT8, CD14, CD163, CD164, CD2, CD22, CD226, CD24, CD36, CD37, CD3D, CD3E, CD3G, CD4, CD44, CD46, CD48, CD52, CD53, CD55, CD63, CD68, CD69, CD74, CD79A, CD79B, CD81, CD83, CD84, CD86, CD8A, CD8B, CD9, CD96, CD99, CDC42, CDC42EP3, CDC50A, CDK2AP2, CDV3, CEBPB, CEBPD, CELF2, CFL1, CHCHD10, CHCHD2, CHI3L1, CHMP2A, CHMP4A, CIAO2B, CIB1, CKLF, CLEC12A, CLEC2B, CLIC1, CLN8, CLTA, CLTC, CMTM6, CNPY2, COMMD6, COPE, CORO1A, CORO1B, COTL1, COX4I1, COX5A, COX5B, COX6A1, COX6C, COX7A2, COX7A2L, COX7B, COX8A, COXFA4, COXFA4L3, CPM, CPVL, CR2, CREG1, CREM, CRIP1, CRTAP, CSDE1, CSF1R, CST3, CST7, CSTB, CTBS, CTSA, CTSB, CTSC, CTSD, CTSH, CTSL, CTSS, CTSZ, CUTA, CWC15, CXCL1, CXCL16, CXCL2, CXCL3, CXCL5, CXCL8, CXCR4, CXCR6, CYBA, CYBB, CYP27A1, CYP51A1, CYRIB, DAB2, DAD1, DAZAP2, DBI, DDIT3, DDIT4, DDX17, DDX39B, DDX3X, DDX46, DDX5, DDX6, DGUOK, DHRS7, DIAPH1, DMXL2, DNAJA1, DNAJC8, DNMT1, DOCK10, DOCK2, DOCK4, DOCK8, DPP7, DPYD, DPYSL2, DRAM1, DRAP1, DSTN, DUSP1, DUSP2, DUSP6, DUT, DYNC1H1, DYNLL1, DYNLRB1, DYNLT1, EDF1, EEF1B2, EEF1D, EEF1G, EFHD2, EID1, EIF1, EIF1B, EIF2S2, EIF2S3, EIF3E, EIF3F, EIF3G, EIF3H, EIF3I, EIF3M, EIF4A1, EIF4A2, EIF5, EIF5A, ELOB, EMB, EMILIN2, EML4, EMP3, ENO1, ENSA, ENY2, EPB41L3, ETFB, ETS1, ETS2, EVI2B, EVL, EZR, FABP5, FAM107B, FAM120A, FAM3C, FCER1G, FCGRT, FCHO2, FCMR, FKBP1A, FLNA, FMNL1, FNBP1, FNIP2, FOS, FOXN3, FPR3, FTH1, FTL, FXYD5, FYB1, FYN, FYTTD1, G3BP2, GABARAP, GABARAPL2, GADD45GIP1, GAPDH, GAS7, GBP2, GBP5, GCC2, GDI2, GIMAP1, GIMAP4, GIMAP5, GIMAP7, GLIPR1, GLS, GLUL, GM2A, GMFG, GNAI2, GNAS, GNB1, GNG10, GNG2, GNG5, GNG7, GNPDA1, GNS, GOLGA4, GPBP1, GPNMB, GPR171, GPRIN3, GPS2, GPSM3, GPX4, GRB2, GRINA, GRN, GSN, GSPT1, GSTK1, GSTO1, GSTP1, GTF3A, GUK1, GYPC, GZMA, GZMB, GZMK, H1-2, H1-4, H2AC20, H2AZ1, H3-3A, H3-3B, H4C3, HADHA, HCFC1R1, HCLS1, HCST, HERPUD1, HEXB, HIF1A, HIGD2A, HINT1, HLA-A, HLA-B, HLA-C, HLA-DMA, HLA-DMB, HLA-DPA1, HLA-DPB1, HLA-DQA1, HLA-DQA2, HLA-DQB1, HLA-DRA, HLA-DRB1, HLA-DRB5, HLA-E, HMGB1, HMGB2, HNRNPA3, HNRNPAB, HNRNPC, HNRNPD, HNRNPF, HNRNPH3, HNRNPM, HNRNPR, HNRNPU, HOOK3, HOPX, HSP90AB1, HSP90B1, HSPA8, HSPA9, HSPD1, HSPE1, ICAM1, ID2, ID3, IDI1, IER2, IER3, IFI16, IFI30, IFITM2, IFNGR1, IFNGR2, IGBP1, IGF2R, IGSF6, IKZF1, IKZF3, IL10RA, IL10RB, IL13RA1, IL1B, IL2RG, IL32, IL4I1, IL7R, ILF3, IMP3, IQGAP1, IRF8, ITGA2B, ITGA4, ITGAE, ITGAX, ITGB1, ITGB2, ITM2A, ITM2B, ITPR2, JCHAIN, JPT1, JTB, JUND, KANSL1, KCNMA1, KCTD12, KIAA0930, KIF2A, KIF5B, KLF2, KLF3, KLF6, KLRB1, KLRK1, KMT2A, KMT2E, KPNB1, KRT10, KYNU, LACC1, LACTB, LAIR1, LAMP1, LAMP2, LAMTOR1, LAPTM5, LBR, LCK, LCP1, LCP2, LDHA, LDHB, LEPROTL1, LGALS1, LGALS3, LILRB4, LIMD2, LIME1, LIPA, LITAF, LMAN1, LMNA, LRP1, LRRFIP1, LSM10, LSM2, LSM3, LSM6, LSM7, LSP1, LTB, LUC7L2, LUC7L3, LYAR, LYN, LYZ, M6PR, MACF1, MACROH2A1, MAF, MAFB, MAP1LC3B, MAP2K2, MAP3K1, MARCKS, MARCKSL1, MBD2, MBP, MCL1, MDH2, MED10, MED4, MEF2C, MESD, MFSD1, MGAT1, MGLL, MGP, MGST3, MICOS10, MIF, MIS18BP1, MMP9, MOB1A, MPEG1, MPHOSPH8, MPP1, MRC1, MRFAP1, MRPL20, MRPL33, MRPL36, MRPL41, MRPS21, MRPS6, MS4A1, MS4A7, MSN, MT-ATP6, MT-CO1, MT-CO2, MT-CO3, MT-CYB, MT-ND1, MT-ND2, MT-ND3, MT-ND4, MT-ND4L, MT-ND5, MT-ND6, MT2A, MTPN, MYCBP2, MYH9, MYL12A, MYL12B, MYL6, MYO1F, MYO9B, MZT2A, MZT2B, N4BP2L2, NACA, NAGK, NAMPT, NAP1L1, NASP, NCF2, NCOA3, NCOA4, NCOR1, NCOR2, NDUFA1, NDUFA11, NDUFA12, NDUFA13, NDUFA2, NDUFAB1, NDUFB2, NDUFB4, NDUFB6, NDUFB7, NDUFB8, NDUFC2, NDUFS5, NDUFS7, NDUFV2, NEDD8, NFE2L2, NFKBIA, NINJ1, NIPBL, NME2, NONO, NOP10, NPC2, NPM1, NR1H3, NRDC, NRP1, NRP2, NSD1, NUCKS1, OAZ1, OCIAD2, OGA, OGFRL1, OPTN, OS9, OSBPL8, OST4, OSTF1, OXNAD1, P2RX7, P2RY10, PA2G4, PAFAH1B1, PAK2, PAPOLA, PARK7, PARP1, PAXX, PBXIP1, PCBP1, PDAP1, PDCD4, PDCD5, PDE4B, PDE4DIP, PDIA3, PDIA6, PEPD, PFDN2, PFDN5, PFN1, PGD, PGK1, PGP, PHAX, PIK3AP1, PIK3R1, PILRA, PIM1, PIN1, PKM, PLA2G7, PLAAT3, PLAAT4, PLAUR, PLCG2, PLD3, PLEK, PLEKHB2, PLEKHO1, PLIN2, PLP2, PLSCR1, PLXNC1, PNN, PNRC1, PNRC2, POLD4, POLR2J, POLR2K, POMP, POU2F2, PPDPF, PPIA, PPIB, PPM1G, PPP1CA, PPP1R12A, PPP1R14B, PPP1R15A, PPP1R18, PRDM2, PRDX1, PRDX2, PRDX5, PRDX6, PRELID1, PREX1, PRKDC, PRNP, PRR13, PRRC2C, PSAP, PSIP1, PSMA2, PSMA3, PSMA4, PSMA6, PSMA7, PSMB1, PSMB10, PSMB3, PSMB6, PSMB8, PSMB9, PSMC5, PSMD12, PSMD4, PSMD7, PSMD8, PSME1, PSME2, PTAFR, PTGR1, PTP4A2, PTPN1, PTPN11, PTPN12, PTPN22, PTPN7, PTPRC, PTPRE, PTTG1IP, PYCARD, QKI, RAB11FIP1, RAB13, RAB14, RAB27A, RAB31, RAB5IF, RAB8B, RABAC1, RAC1, RAC2, RACK1, RALA, RALGPS2, RAN, RANBP1, RAP1A, RAP1B, RASGRP1, RASSF2, RASSF4, RASSF5, RBBP4, RBL2, RBM27, RBM3, RBM47, RBM8A, RBPJ, RBX1, RCSD1, RDX, RECQL, REEP5, REL, RESF1, RFC1, RFLNB, RGL1, RGS10, RHOA, RHOQ, RIPOR2, RNASE1, RNASEK, RNASET2, RNF125, RNF13, RNF130, RNF213, RORA, RPL10, RPL10A, RPL11, RPL12, RPL13, RPL13A, RPL14, RPL15, RPL18, RPL18A, RPL22L1, RPL23, RPL24, RPL26, RPL3, RPL30, RPL31, RPL32, RPL34, RPL35A, RPL36, RPL36A, RPL36AL, RPL37, RPL38, RPL39, RPL4, RPL41, RPL5, RPL7, RPL8, RPL9, RPLP1, RPS10, RPS11, RPS12, RPS13, RPS15A, RPS17, RPS18, RPS19, RPS2, RPS21, RPS23, RPS26, RPS27, RPS27A, RPS27L, RPS28, RPS29, RPS3, RPS3A, RPS4X, RPS5, RPS6, RPS8, RPS9, RPSA, RSL24D1, RTF2, RTN3, RTN4, RTRAF, S100A10, S100A11, S100A4, S100A6, S100A9, SAMD9, SAMSN1, SAP18, SARAF, SAT1, SCAF11, SCAND1, SCARB2, SCP2, SCPEP1, SDCBP, SEC11A, SEC61B, SEC61G, SELENOM, SELENOS, SELENOW, SEM1, SEMA4D, SEPTIN2, SEPTIN6, SEPTIN7, SEPTIN9, SERBP1, SERF2, SERP1, SERPINA1, SERPINB1, SET, SETX, SF3B1, SF3B5, SGK1, SGTB, SH3BGRL, SH3BGRL3, SH3KBP1, SIRPA, SIT1, SKAP1, SLA, SLA2, SLAMF1, SLAMF7, SLAMF8, SLC11A2, SLC15A3, SLC1A3, SLC25A3, SLC25A5, SLC25A6, SLC3A2, SLC43A3, SLC5A3, SLC6A6, SLC7A11, SLFN5, SMAP2, SMARCA2, SMARCA5, SMC1A, SMIM30, SNRPD1, SNRPF, SNRPN, SNX10, SNX2, SNX21, SNX3, SNX6, SOD1, SOD2, SP100, SP110, SP140L, SPCS1, SPCS2, SPI1, SPOCK2, SQSTM1, SRA1, SRGN, SRI, SRP19, SRP9, SRRM1, SRSF2, SRSF3, SRSF4, SRSF9, SSBP1, SSR2, SSR4, STK10, STK17A, STK17B, STK4, STOM, STX7, SUB1, SUMO3, SUPT16H, SUZ12, SWAP70, SYF2, SYK, SYNE2, SYNGR2, SYNRG, TACC1, TAF10, TAF15, TAGLN2, TALDO1, TBC1D9, TBCA, TBCB, TBL1XR1, TCEA1, TCF4, TCF7, TCIRG1, TFEC, TFRC, TGFBI, TGFBR2, THRAP3, TIGIT, TIMP1, TIMP2, TKT, TLE5, TLN1, TLR4, TM9SF3, TMA7, TMBIM4, TMBIM6, TMCO1, TMED9, TMEM123, TMEM147, TMEM14B, TMEM176B, TMEM50A, TMOD3, TMSB10, TMSB4X, TMX4, TNFAIP2, TNFAIP3, TNFRSF13C, TNFRSF1B, TNFSF10, TNFSF14, TOMM5, TOMM6, TOMM7, TPD52L2, TPI1, TPM3, TPM4, TPP1, TPR, TPT1, TRAF3IP3, TRAM1, TRAPPC1, TRIM22, TRMT112, TRPS1, TSC22D1, TSC22D3, TSPO, TSTD1, TTC3, TTC31, TTC39C, TUBA1B, TUBA1C, TUBA4A, TUBB, TXN, TXNIP, TXNRD1, TYMP, TYROBP, UBAC1, UBB, UBC, UBE2A, UBE2D2, UBE2D3, UBE2I, UBE2K, UBE2V1, UBL5, UGCG, UQCR10, UQCR11, UQCRH, UQCRQ, USF2, USP12, USP15, UTRN, UXT, VAT1, VDAC1, VDAC2, VIM, VMP1, VPS13C, VPS4B, VTI1B, WAC, WARS1, WBP11, WDR1, WIPF1, WNK1, WSB1, WTAP, XBP1, XRCC5, XRCC6, YBX1, YWHAQ, YWHAZ, YY1, ZC3H15, ZC3HAV1, ZCRB1, ZEB2, ZFAND6, ZFP36L1, ZFP36L2, ZFYVE16, ZNF385A, ZNHIT1, ZNRF1, ZRANB2

Column: 42003_2025_8663_MOESM3_ESM.xlsx-SupplementaryData15-ligand
Genes (147): ADM, AGRN, ANGPT2, ANGPTL2, APP, AREG, BMP2, BMP7, C3, CADM1, CCL14, CCL3, CCL3L1, CCL5, CCL7, CD46, CD99, CDH1, CDH3, CDH5, CEACAM1, CEACAM6, CLDN1, CLDN11, CLDN3, COL1A1, COL1A2, COL3A1, COL4A1, COL4A2, COL4A5, COL4A6, COL6A1, COL6A2, COL6A3, COL9A2, COL9A3, CSPG4, CXCL12, DLL4, DSC2, DSC3, EDN1, EFNA1, EFNA4, EFNA5, EFNB1, EFNB2, EGF, ENTPD1, ESAM, F11R, FGF1, FGF2, FGF7, FLRT3, FN1, GAS6, GDF15, GJA1, GJC1, GRN, HBEGF, HGF, HLA-DMA, HLA-DMB, HLA-DPA1, HLA-DPB1, HLA-DQA1, HLA-DQA2, HLA-DQB1, HLA-DRA, HLA-DRB1, HLA-DRB5, HLA-F, HSPG2, ICAM1, IGFBP3, IL17B, JAG1, JAG2, JAM3, KITLG, KLK1, KLK6, KLK8, LAIR1, LAMA1, LAMA2, LAMA3, LAMA4, LAMA5, LAMB1, LAMB2, LAMB3, LAMC1, LAMC2, LIF, LRRC4C, MDK, MIF, MMP2, MPZL1, NAMPT, NECTIN1, NECTIN3, NRG1, NRG2, NTN4, OCLN, PCDHGC3, PDGFA, PDGFB, PDGFC, PECAM1, PGF, PLAU, POSTN, PPIA, PROS1, PRSS3, PTN, PTPRM, RARRES2, SDC1, SDC2, SEMA3B, SEMA3C, SEMA3E, SEMA3F, SEMA5A, SLIT2, SPP1, TENM2, TGFB1, TGFB3, TGM2, THBS1, THBS2, THY1, TNC, TNFSF10, TNFSF12, TNFSF13, TNFSF13B, VEGFA, VEGFB

Column: 42003_2025_8663_MOESM3_ESM.xlsx-SupplementaryData15-receptor
Genes (109): ACKR3, ADGRA2, ADGRG1, ADGRL1, ADGRL2, ADORA2B, AR, AXL, BSG, C3AR1, CADM1, CALCRL, CCR1, CD36, CD4, CD44, CD47, CD74, CD99, CDH1, CDH3, CDH5, CEACAM6, CLDN1, CLDN11, CLDN3, CMKLR1, CXCR4, DAG1, DSG2, DSG3, EDNRA, EDNRB, EGFR, EPHA2, EPHA4, EPHB3, EPHB4, ERBB3, ESAM, ESR1, F11R, F2R, FGFR1, FGFR2, FLRT3, FLT1, GJA1, GJC1, GRIA2, IL17RB, JAG1, JAM3, KDR, KIT, LILRB1, LILRB3, LILRB4, LRP1, MET, MPZL1, NECTIN1, NECTIN2, NECTIN3, NECTIN4, NOTCH1, NOTCH2, NOTCH3, NOTCH4, NR1H2, NR1H3, NTRK2, NUCLEOLIN, OCLN, PARD3, PCDHGC3, PDGFRA, PDGFRB, PECAM1, PILRA, PILRB, PLAUR, PLXNA1, PLXND1, PPARA, PPARD, PPARG, PTPRF, PTPRM, PTPRZ1, ROBO1, RORA, SDC1, SDC2, SDC3, SDC4, SORL1, SORT1, TGFBR2, TLR4, TMEM219, TNFRSF10A, TNFRSF12A, TNFRSF13B, TNFRSF13C, TNFRSF21, UNC5B, UNC5C, VCAM1
